Paper: PMC3786406
Gene lists read by software from the paper's tables and supplementary files (Rummagene). Names were converted to human gene symbols, whatever the organism studied; row order is not kept.

Column: v1.xml-Table_4-Symbols
Genes (27): COL6A3, COQ6, CYB5R3, DES, DLD, DSP, ETFA, FGB, FLNC, HADHA, HSPA8, IMMT, LAMA2, MCCC2, MT-CO2, MTCH2, MYBPC3, MYH7, MYOZ2, NDUFS2, PCCB, SAMM50, SLMAP, UQCRC2, VDAC1, VDAC2, VDAC3
